Gene lists read by software from the paper's tables and supplementary files (Rummagene). Names were converted to human gene symbols, whatever the organism studied; row order is not kept.

Genes (41): ALDH1A3 ALDH5A1 CADM1 CBX6 CCNB1 CCNE1 CLDN1 CLDN3 CRB3 DPY30 EMP1 EPCAM GATA3 HAT1 HDAC1 HES6 ID3 ID4 ITGB4 JAK3 JAM3 MFGE8 MKI67 MME MUC1 MYC NOTCH3 NOTCH4 PCGF2 PFN2 PRKCZ SMARCA4 SMARCE1 SOX10 STAT5B TGFB3 TGFBR1 THY1 TIAM1 TJP3 VIM
Column: cjc-33-10-501.nxml--Gene_symbol
Caption: to be differentially expressed in the basal and/or luminal compartment compared with bipotent progenitors (**Table 1**)  Genes differentially expressed (P < 0.05) in the basal and/or luminal compartmentFold change (95% CI)Common between the basal and luminal compartmentsCBX6ID3ID4JAM3MKI67NOTCH3PCGF2PFN2SMARCAD3SMARCE1TGFBR1Exclusive for the basal compartmentCADM1CCNE1CLDN1CRB3DPY30HDAC1MFGE8MLL4MMEMYCPRKCZExclusive for the luminal compartmentALDH1A3ALDH5A1CCNB1CLDN3EMP1EPCAMGATA3HAT1HES6ITGB4JAK3MUC1NOTCH4SMARCA4SOX10STAT5BTGFB3THY1TIAM1TJP3VIM

Paper: PMC4198753
